Source: Rummagene, which extracts columns of genes from supplementary tables. Genes are given as human symbols even where the study used another organism, and not in the table's order.

Genes (172): ABCF2, ACER1, AFF4, AHNAK, ALDH4A1, ANKFY1, APOLD1, ARHGAP12, ARMC2, BEST4, C1QTNF1, C3orf52, C8orf58, CACNG1, CALML4, CBFA2T3, CD14, CD200R1L, CD58, CD81, CHD5, CLCN3, CLPTM1L, CMYA5, COL4A2, COL5A1, CPN2, CSF1R, CYP4F3, DAB1, DACT2, DGKA, DGLUCY, DPP8, DPYSL3, EEF2K, EGFR, ENPEP, EPHA8, ERI3, FAM110A, FAM131A, FAM222A, FCGR3B, FKBP5, FOXF2, FOXP1, FSTL4, GALNT7, GDAP2, GEMIN5, GFI1, GFM1, GRK4, GUCY1B1, HAS1, HDAC4, HLCS, HMX3, HNRNPUL1, HPCAL1, HYLS1, IGSF9, IKBKE, IL12A, IL1R1, IL36RN, INSR, INTS7, IRX3, ISL2, ISOC2, KALRN, KCNK9, KCNS3, KCNT1, KIF19, KIF3C, KIRREL3, KLF11, KRT85, LAMA5, LEMD3, LIMS1, LRCH4, LRRC2, MACROD1, MAGI2, MAP4K3, MATCAP1, MCF2L, MEIS2, MTSS1, MUC5B, MUCL3, NAB2, NCOR2, NFATC4, NFKBIE, NID1, NKX2-5, NKX6-1, NMUR1, NR2E1, NSG2, NTNG1, NUMA1, NXN, NXPH3, OR5V1, PCNX3, PCNX4, PGS1, PIEZO1, PIGQ, PLCD3, PLXNA2, PON1, POU2F2, PPFIA4, PRAP1, PRDM16, PRDM8, PSMB11, PTAR1, PTPRJ, PTPRN2, RAI1, RAP1GAP2, RARB, RASA3, RASSF1, RASSF4, RCCD1, RNF166, RNF220, RO60, RPH3AL, RPS6KA2, SACK1A, SCYL1, SDK1, SF1, SH3BP5L, SLC16A5, SLC35E4, SLC45A1, SLC5A1, SMARCD3, SNED1, SOST, SPMAP2, TAFA4, TAP1, TBX21, TCF19, TENT4B, TFCP2L1, TFR2, TKFC, TMC3, TNXB, TOLLIP, TP53AIP1, UPK2, WDR20, WSCD2, XKR6, ZNF133, ZNF260, ZNF264, ZNF581
Column: 13148_2015_163_MOESM2_ESM.docx-4-Supplementary_Table_S5_The_top-ranked_CpG_sites_which_show_changes_in_DNA_methylation_levels_between_5-10_years_of_age_in_the_asthma_discordant_MZ_twins_8

Genes (14): AFF4, DACT2, EEF2K, FAM110A, HAS1, IKBKE, KIF3C, MUC5B, NSG2, PGS1, RAP1GAP2, RNF166, WDR20, ZNF260
Column: 13148_2015_Article_163.nxml--Illumina_gene_annotation
Caption: examined in matched buccal cell DNA collected at age 5 for 11 of the 1**3**  The top-ranked CpG sites which show changes in DNA methylation levels overtime in the discordant MZ twinsAFF4DACT2DLX6ASIKBKEHSPC157PGS1RNF166WDR20RAP1GAP2LOC100271831; GDPD3MUC5BHMP19REXO1L2PGPR111HAS1KIF3CEEF2KC20orf197FAM110AZNF260

Genes (12): ATP1A1, CD276, CD4, CSRP3, CYTH3, FBXO15, HCN2, MFAP2, MSC, MUC4, PYCARD, TMEM143
Column: 13148_2015_Article_163.nxml--Unnamed_11

Paper: PMC4684622
